Paper: PMC9399235
Source: Rummagene, which extracts columns of genes from supplementary tables. Genes are given as human symbols even where the study used another organism, and not in the table's order.

Column: 41467_2022_32398_MOESM4_ESM.xlsx-Supp_Data_2-Unnamed_10
Caption: We leveraged multi-ancestry exome-sequencing of 6**1**  Supplementary Data 1–28
Genes (609): CCN1, FAM53A, CIITA, HDGFL1, COMMD9, FGFR2, UVSSA, CCND1, TENT5D, SIPA1L1, SAT2, TENT5A, MEIOSIN, FOXN2, GBF1, STC1, DUSP1, DOCK6, NFIL3, INSR, ANKFY1, SLC38A9, BCL2L11, PITPNC1, ALG10B, JAZF1, WNT6, ASB1, BARX1, HDAC7, ME3, TARS1, CTSS, SSPN, EYA1, SMIM20, C8orf34, ZNF436, IRX1, ETAA1, SEMA3C, ZNF169, RAB11B, LY86, CITED2, ILRUN, PNKD, MCHR2, EYA2, TCF7L2, INO80D, RRAS2, NDST1, PML, ROCK2, APOE, NPVF, AFG2A, ZBTB7B, SLC39A8, ARID2, TTC12, MN1, EYA4, BSN, TTC39A, IGF1R, LOXL1, NCAM1, RFX4, MRPS6, CDCA2, TBX15, CEP55, ERICH6, SCGB1A1, U2AF2, MON1A, TFEB, SPI1, SLC22A3, SERPINE2, TRIM24, DTNB, TSHZ2, POU2AF3, FGF9, SLC7A10, PPARG, ADAMTSL3, VEGFB, ZSWIM2, ADAM17, ZNF462, VANGL2, PRKCD, KLHL42, ANAPC1, HOXC13, NTMT2, ARPP21, NFE2L3, TBX3, C14orf39, VPS13C, NKX2-6, AFF3, CDKAL1, DNPH1, RAF1, ACOXL, BOD1, DGKQ, CRADD, OSMR, JUND, RSBN1L, ELL, NOG, FAF1, HAO2, NID1, TET2, PIAS1, IARS1, CDADC1, ADAMTS9, DNAH17, PHLDB2, AQP1, TCEA3, MATN3, MYOD1, FAM13A, LEKR1, EPC1, NPR3, KLF13, SPRY4, VDR, BCL11A, KLF6, COL11A1, NR5A2, RNF157, ANGPTL4, KCNE2, ARID5B, ZNF14, TNFAIP8, CCDC12, NRIP1, FLT1, CENPW, HCAR2, CUX1, CAPRIN2, THADA, CEBPA, CABLES1, DPH6, EFR3B, MRAS, LITAF, FBN2, HLX, PKD1, TBX4, CALCRL, GAK, KANK3, H6PD, SYN2, CDC42EP3, ACVR1C, NISCH, SYT10, DLEU7, PCK1, WDR81, FGF2, DCST2, IL17B, TWIST2, ATXN2, COL9A3, NUP205, SLC44A1, WSCD2, TCF4, KCNQ1, LCAT, MMP16, HOXC9, ZFAT, RGS17, KCNJ12, ZNF664, CEBPG, PEMT, NHEJ1, MSX1, CCDC71L, DNMT3A, PPP1R3B, ZMIZ1, PLEKHM1, HSD17B6, CPEB4, C1QTNF3, SLCO4C1, EVX1, FGFR4, MECOM, CPEB3, MKX, ANAPC10, KLLN, GRB14, RICTOR, SPAG17, DUSP10, ARHGAP26, HMGA2, PRR5L, RFLNA, PHC1, RUNX1, RAPSN, MFAP2, ACTR3, CLDN7, NCK1, NRM, ATXN7L1, CHRDL2, TMEM100, TSPAN9, CASTOR1, DEFB134, SCG3, RAPGEF3, PWWP2B, PATZ1, RPS6KA5, SMAD3, CAPN2, CLYBL, DDR1, CCDC13, MAMSTR, PDCL2, MYEOV, PPHLN1, XPO7, RAMP2, ZNF652, IGF2BP2, GDF5, EDA2R, PDZD8, CPED1, BNIP3L, IL17RD, PCBP3, SBF2, SLC43A2, SH3PXD2B, MYO3B, RXFP4, COL4A2, PALM2AKAP2, DGKB, FABP2, NAV3, DSTYK, LTBP2, ADAM28, NRP1, SSR1, RREB1, ARRDC4, NSD1, SOX5, DENND6A, ERC1, PARP1, HSPA4, ADAMTS10, ZDHHC12, SUFU, TCF15, ASPSCR1, USP3, PSMA1, ARL15, IGFBP3, WNT2, CYTIP, CALCR, RORA, ADAMTS6, ID4, HHIP, TMEM134, NAGLU, CAND2, E2F3, RBPJ, GORAB, SLC43A1, CCDC92, SETBP1, COL8A1, PROX1, ITGB8, MTRFR, MYOM1, PRDM16, FAM124B, NFIX, IL11, TCEA2, VEGFA, NAT14, POU5F1B, RNASEH2B, LPL, ACOX1, MBOAT1, ANO3, KBTBD2, ANKRD50, CNTN2, BIRC6, SEMA3D, C2, CLEC16A, PDCD6IP, COL4A1, SPRYD7, TBC1D19, TP53BP2, PCNX1, BNC2, BMP2, TFAP4, RGMA, COL18A1, MTFR1L, TRIM41, PNPLA2, ELMO3, DIPK2B, RBMS1, HOXA13, MNS1, PTHLH, NID2, PAPPA2, PBX1, DNM3, PLCXD2, PSMB2, ANAPC2, MED9, NF1, ROBO1, BCKDHB, EEF2, WDR5, CEP162, ABCC10, PHOSPHO1, RBL2, EEF1G, CD34, SCN4A, PAM, HLA-DRA, TRIB1, ANHX, HLA-C, SNX10, ZNF423, PHGR1, ITM2A, TRMT11, ZNRF3, SYT13, SIPA1, ABLIM3, EN1, MYO9B, COL6A2, AKR1C1, BMAL2, PAPPA, DDX46, GNG2, CIBAR2, ATP6V0E1, SYNDIG1L, RPGRIP1L, GRB10, OPTC, FLNB, FNDC3B, EMX2, JAG1, BMAL1, ARID4A, MEIS1, PEPD, REEP2, LMNA, PTPRG, CYP19A1, ZNF678, WARS2, FN1, HMGXB4, BMP4, TBC1D22A, ZNF140, GLS, ALG10, DAND5, TRIB2, SLC35G1, ZC3H11B, HDAC4, ZIC2, SLC35F5, EMILIN2, GPCPD1, CCND3, MEF2A, BCL2, PDGFC, FOXC1, HHEX, ABCC8, CD83, CYTL1, S1PR2, ABCA1, AK4, SHROOM1, NUF2, PAH, ATG7, PLXND1, CMIP, LRMDA, WASHC3, COL5A1, RDH8, NUFIP2, SYNE1, AMPD3, DTX1, PARD3, CYBRD1, RBCK1, ADAP2, TMEM38B, RAD51B, SLC12A2, HTT, KRABD4, KLF14, TBX18, OR2K2, CEBPB, CNTLN, ZBTB7A, RGS19, RSPO3, FGF1, NMU, C11orf24, CAPN8, MEF2D, PLIN1, FKBP4, WNT4, ASB13, IL1RAPL2, MXD3, RAB28, PLD1, WDR11, CFHR3, FANCL, TIMP2, COBLL1, HR, THRB, SOX9, DRC10, PTPN3, SHMT1, NFIB, HIVEP3, WT1, PPP1R21, HCAR3, SRPK2, MINDY4, RTRAF, MAFB, ADAMTS16, DAB2IP, ITPR2, BRD3, AUH, L3MBTL3, BICD2, IPO8, STX7, C1QTNF7, ABHD5, GATA3, STC2, EBF1, SLC18A1, AP3B1, TSC22D2, CDIN1, RBMS2, PDE8B, MLXIPL, SYNPO2, KIF21A, YTHDC2, C7orf25, ITGA9, BICC1, PITX1, CMSS1, BAZ1B, KCNN3, HOXA11, TOM1L2, TBX2, ANO1, PPP2R5A, EBF2, SLC13A5, SMAD6, FHL1, GRB2, CCDC146, PLCE1, PRUNE1, HMGA1, PDE3A, ACVR1, HOXC12, ABCB5, MAPKBP1, PRIM1, FAM3C, SCEL, ZBED5, F2R, COL24A1, PIK3C2B, RTL9, CCDC170, ACTL7B, LSM2, LAMB1, PPP3R1, DYM, UQCC5, DOT1L, SP5, STAT5B, SDC1, SLC35E4, SLC38A11, GYPA, PLCG1, DENND2B, ZBTB9, MAPT, MEIS2, LMX1A, SUGP2, KCNJ2, REV1, PIAS4, SPRED2, OLFM2, ZFP64, FFAR4, ANXA5, ASTN2, CCDC91, VPS53, LAMA4, EPB41L4B, RXRG, MBNL3, CATSPER4, ASZ1, RPS12

Column: 41467_2022_32398_MOESM4_ESM.xlsx-Supp_Data_3-Supplementary_Data_3_Associations_by_ancestry_and_cohort_for_the_genes_identified_in_the_gene-burden_discovery_analysis; 41467_2022_32398_MOESM4_ESM.xlsx-Supp_Data_8-Supplementary_Data_8_Associations_with_waist_and_hip_circumference_for_the_genes_identified_in_the_gene-burden_discovery_analysis
Caption: We leveraged multi-ancestry exome-sequencing of 6**1**  Supplementary Data 1–28
Genes (16): ACVR1C, STAB1, PLIN1, CALCRL, PDE3B, SLC5A3, CD36, INHBE, AIFM2, ANKRD12, PLIN4, KEAP1, PLXND1, INSR, PPARG, ABCA1

Column: 41467_2022_32398_MOESM4_ESM.xlsx-Supp_Data_4-Unnamed_1; 41467_2022_32398_MOESM4_ESM.xlsx-Supp_Data_9-Supplementary_Data_9_Associations_with_BMI-adjusted_WHR_by_sex_for_the_genes_identified_in_the_gene-burden_discovery_analyses; 41467_2022_Article_32398.nxml--Gene
Caption: We leveraged multi-ancestry exome-sequencing of 6**1**  Supplementary Data 1–28
Genes (18): PLIN4, INHBE, ABCA1, ANKRD12, INSR, MSR1, PLXND1, PPARG, FGF1, PLIN1, CALCRL, PDE3B, AIFM2, KEAP1, ACVR1C, STAB1, SLC5A3, CD36

Column: 41467_2022_32398_MOESM4_ESM.xlsx-Supp_Data_7-Supplementary_Data_7_Familial_partial_lipodystrophy_genes_and_their_association_with_fat_distribution_in_the_exome-wide_analysis
Caption: We leveraged multi-ancestry exome-sequencing of 6**1**  Supplementary Data 1–28
Genes (7): CIDEC, PPARG, CAV1, PLIN1, AKT2, LMNA, LIPE

Column: 41467_2022_32398_MOESM4_ESM.xlsx-Supp_Data_10-Unnamed_14
Caption: We leveraged multi-ancestry exome-sequencing of 6**1**  Supplementary Data 1–28
Genes (11): INSR, PLIN4, INHBE, FGF1, CALCRL, AIFM2, ACVR1C, PLXND1, PLIN1, PDE3B, GH1
